Paper: PMC6820336
Source: Rummagene, which extracts columns of genes from supplementary tables. Genes are given as human symbols even where the study used another organism, and not in the table's order.

Column: medscimonit-25-7784.nxml--Up-regulated_miRNAs
Caption: data, and 25 hub nodes were identified and evaluated by degree, as shown in **Table 2**  Hub genes identified in the PPI networksGene symbolGAPDHVEGFAPTENJUNSIRT1CDC42MDM2CREBBPMMP2FOSMAPK14CASP8CCNA2IGF1RCOL1A2DICER1HIST1H2ACCDK6COL1A1HIST1H2BBMCL1HIST1H2BHAKT2MYCNPDGFRB
Genes (25): CTPS1, NOLC1, PSMC1, NOTCH1, HNRNPA2B1, NCOA3, PSME3, CREB1, CDKN1B, PCF11, RPL12, NIFK, SMAD2, PARP1, RAC1, MDM2, RPS6KB1, GNG12, SOX9, WEE1, HSPA8, CDKN1A, THY1, TP53, RPS16

Column: medscimonit-25-7784.nxml--Unnamed_2
Genes (25): CDK6, PTEN, GAPDH, VEGFA, H2BC9, CDC42, CREBBP, MDM2, AKT2, MYCN, MCL1, MMP2, COL1A2, SIRT1, PDGFRB, CCNA2, FOS, CASP8, H2AC6, JUN, MAPK14, DICER1, IGF1R, H2BC3, COL1A1
